Paper: PMC8915823
Gene lists read by software from the paper's tables and supplementary files (Rummagene). Names were converted to human gene symbols, whatever the organism studied; row order is not kept.

Column: Table_1.DOCX-2-Unnamed_0
Caption: a schematic representation of these QDs. Their photophysical and structural properties are summarized in **Supplementary Table 1**  Click here for additional data file
Genes (9): SOD1 GCLM CAT CXCL8 SLC39A1 HSPA6 SOD2 MTF1 GPX1
